Paper: PMC12801988
Source: Rummagene, which extracts columns of genes from supplementary tables. Genes are given as human symbols even where the study used another organism, and not in the table's order.

Column: 12864_2025_Article_12296.nxml-Table_1-Abbreviation; 12864_2025_12296_MOESM1_ESM.docx-0-Gene
Genes (10): MT-ATP6, MT-CO1, MT-CO2, MT-CO3, MT-CYB, MT-ND3, MT-ND4, MT-ND4L, MT-ND5, MT-ND6
